Paper: PMC8132978
Source: Rummagene, which extracts columns of genes from supplementary tables. Genes are given as human symbols even where the study used another organism, and not in the table's order.

Column: jmir_v23i5e25554.nxml--Factor_loading
Caption: Cronbach α for checking the internal consistency was initially computed using SPSS 24.0. **Table 4**  Convergent validity and internal reliabilityCT1CT2CT3AT1AT2AT3ID1ID2ID3
Genes (5): ID1, AGTR2, ID3, ID2, CAGE1
